Paper: PMC9609422
Source: Rummagene, which extracts columns of genes from supplementary tables. Genes are given as human symbols even where the study used another organism, and not in the table's order.

Column: nutrients-14-04344.nxml--Ensembl_Gene_ID; nutrients-14-04344.nxml--Gene_Symbol
Caption: Candidate hub genes and hub genes are illustrated in Figure 3A and described in **Table 1**  The network analysis information of critical hub genes related to liver cirrhosisLiver SpecificityACTBAKT1ALBCD44CTNNB1EGFREP300FN1HSP90AA1INSJUNRHOASRCSTAT3TNFTP53
Genes (16): AKT1, STAT3, EGFR, SRC, INS, CTNNB1, FN1, RHOA, HSP90AA1, EP300, ACTB, ALB, TNF, TP53, CD44, JUN
